Paper: PMC6884501
Gene lists read by software from the paper's tables and supplementary files (Rummagene). Names were converted to human gene symbols, whatever the organism studied; row order is not kept.

Column: 41467_2019_13460_MOESM3_ESM.xlsx-Fig_1a_b-Gene
Genes (9): BRAF, KRAS, ERBB2, RBM10, RB1, MET, EGFR, MAP2K1, TP53

Column: 41467_2019_13460_MOESM3_ESM.xlsx-Fig_1c-Gene
Genes (8): CDK6, EGFR, MAP2K1, MDM2, RIT1, TERT, MYC, KRAS

Column: 41467_2019_13460_MOESM3_ESM.xlsx-Fig_S1_AISMIA-12q15
Genes (22): YEATS4, IL26, RAB3IP, LYZ, SLC35E3, MDM2, CCT2, NUP107, RAP1B, IFNG, LRRC10, KCNMB4, CNOT2, PTPRR, CPSF6, IL22, BEST3, CPM, PTPRB, SAXO6, MYRFL, FRS2

Column: 41467_2019_13460_MOESM3_ESM.xlsx-Fig_S1_AISMIA-5p15_33
Genes (11): CLPTM1L, SLC6A19, SLC6A3, NDUFS6, LPCAT1, TERT, IRX4, NKD2, MRPL36, SLC6A18, SLC12A7

Column: 41467_2019_13460_MOESM3_ESM.xlsx-Fig_S1_AISMIA-8q24_12
Genes (222): ZNF250, ANXA13, RSPO2, ERICH5, EBAG9, DEPTOR, CATSPERQ, SHARPIN, PTK2, GRHL2, COX6C, MAFA, NRBP2, EMC2, ZNF34, ZFTRAF1, TMEM65, LY6E, NIPAL2, KLF10, POU5F1B, MATN2, PARP10, LAPTM4B, LRP12, AZIN1, TSPYL5, SCX, LYNX1, UTP23, GML, NDRG1, FER1L6, LRRC14, ZNF16, CSMD3, GLI4, PTP4A3, C8orf82, EFR3A, DENND3, NCALD, TATDN1, SPAG1, KLHL38, POLR2K, GPIHBP1, CYC1, ADGRB1, RPL30, GRINA, PUF60, ZNF572, KCNS2, EIF3E, DCAF13, ZC3H3, C8orf76, SLC33A2, MROH5, JRK, SLA, BAALC, MROH1, KIFC2, RAD21, POP1, DPYS, COL14A1, PHF20L1, EIF3H, DNAAF11, FZD6, MTBP, CCDC166, LY6H, ZFPM2, MROH6, MTDH, ASAP1, MED30, ZNF706, KHDRBS3, ABRA, ODF1, FAM135B, SYBU, CPQ, GPT, SNX31, WASHC5, WDR97, KCNQ3, COL22A1, THEM6, C8orf33, DSCC1, TSNARE1, EEF1D, DCSTAMP, ATAD2, PLEC, VPS28, TMEM74, COMMD5, GPAA1, COLEC10, ZFP41, ZHX2, ENY2, FAM91A1, BOP1, OXR1, SLC30A8, EPPK1, TOP1MT, TONSL, MAPK15, ZNF707, OPLAH, YWHAZ, KCNK9, NSMCE2, RECQL4, RHPN1, ZNF623, SLC25A32, ATP6V1C1, ENPP2, EXOSC4, NDUFB9, NUDCD1, AARD, FBXO32, CHRAC1, RPL8, RNF139, ARC, TAF2, STK3, LY6K, KCNV1, TRAPPC9, TIGD5, GSDMD, RIMS2, GFUS, LRRC24, UBR5, FOXH1, LY6D, CYP11B1, DERL1, DGAT1, HAS2, RNF19A, SCRIB, HGH1, ADCY8, ZNF517, CTHRC1, PABPC1, MRPL13, FBXO43, SLC52A2, SNTB1, PPP1R16A, HSF1, PSCA, LRATD2, MYC, RIDA, VPS13B, FBXL6, ZFAT, NAPRT, TRIB1, RRM2B, SAMD12, TG, OSR2, EXT1, MAL2, SCRT1, MAF1, SLC45A4, ANKRD46, CYRIB, SLURP1, ZNF7, CCN4, SPATC1, CYP11B2, SLC39A4, TBC1D31, ZNF696, TYW2, RGS22, GPR20, CPSF1, ARHGAP39, OC90, ZNF251, SACK1A, TRHR, TRPS1, LYPD2, SQLE, AGO2, GSDMC, TMEM71, PYCR3, ADCK5, MTSS1, ST3GAL1, HHLA1, SACK1H, TNFRSF11B, ANGPT1, NTAQ1, ZHX1, PKHD1L1

Column: 41467_2019_13460_MOESM3_ESM.xlsx-Fig_S1_AISMIA-14q13_2
Genes (16): PRORP, PSMA6, EAPP, BAZ1A, SPTSSA, FAM177A1, INSM2, NPAS3, BRMS1L, CFL2, RALGAPA1, EGLN3, PPP2R3C, SRP54, SNX6, NFKBIA

Column: 41467_2019_13460_MOESM3_ESM.xlsx-Fig_S1_AISMIA-12p12_2
Genes (35): SSPN, CMAS, RERGL, PDE3A, DNAI7, IAPP, C2CD5, SPX, PLEKHA5, GOLT1B, LMNTD1, PYROXD1, AEBP2, PLCZ1, RASSF8, ETNK1, PIK3C2G, SOX5, IRAG2, ITPR2, BCAT1, LDHB, SLCO1C1, ABCC9, KRAS, KCNJ8, BHLHE41, SLCO1A2, SLCO1B1, ETFRF1, CAPZA3, ST8SIA1, SLCO1B3, GYS2, RECQL

Column: 41467_2019_13460_MOESM3_ESM.xlsx-Fig_S1_AISMIA-Xq26_3
Genes (655): ZDHHC9, L1CAM, MTCP1, MCF2, MAGED2, RTL8C, DIPK2B, FAM133A, ELK1, CXorf51A, MAGEE1, SLITRK4, PCSK1N, ASB12, WAS, TEX13B, SLC6A14, GPR34, GAGE12F, EBP, MAGIX, NONO, TMEM31, PLXNA3, ITIH6, ZFP92, ARAF, SPANXN4, DCX, CT45A2, FAM3A, PAGE1, FUNDC2, GAGE12I, GABRA3, MAGEA11, RPL36A, RAB41, ZMYM3, FAM236A, PHF8, CXorf49B, SRPX2, GSPT2, DLG3, NSDHL, SAGE1, NDP, SSX2B, NUDT11, SPIN2B, AKAP4, SMIM9, VCF2, ALG13, P2RY4, PLAC1, TBX22, RAP2C, VGLL1, MAGEC3, GPR119, MSN, MPP1, PRRG3, CCNB3, KLF8, TFDP3, RBM3, PGRMC1, SYTL5, GUCY2F, HCFC1, ATRX, PRR32, DKC1, IKBKG, FHL1, TRPC5, AWAT1, NCBP2L, TMEM164, DRP2, ARMCX3, GRIPAP1, ZNF280C, NUDT10, SSX7, GABRE, MID1IP1, SYN1, SLC38A5, ARHGAP4, RHOXF1, CTAG1A, MAGEA9, PGK1, TCEAL7, TMLHE, DACH2, MAGEA12, FGD1, ITGB1BP2, POF1B, WDR13, ALAS2, ACSL4, CAPN6, CSAG1, BCOR, TBC1D8B, HPRT1, MTM1, TSPAN6, MAGEA3, SASH3, KCND1, H2BW1, UXT, AMOT, BTK, UBA1, TNMD, PHKA1, AR, NKRF, CT47A7, SMC1A, RPS6KA6, XAGE2, UTP14A, F8, RTL5, SSX4B, TGIF2LX, TRPC5OS, LONRF3, SLITRK2, RTL9, GPR50, OGT, TEX11, PLXNB3, GATA1, ERCC6L, IL13RA2, SPANXA2, GAGE12C, PABPC5, NEXMIF, ZNF185, CD40LG, EZHIP, NKAP, STK26, GAGE12J, MAGEE2, STEEP1, ZNF630, ZC4H2, MAGEA2, RADX, GPR173, PBDC1, PAGE3, ABCD1, GRIA3, MAGEA10, POU3F4, PHF6, IGSF1, ZIC3, ARMCX5, BEX2, ZNF157, UBQLN2, PGAM4, SPANXN2, FAM50A, ARHGAP36, LHFPL1, SSX3, CLCN5, IRS4, ZNF449, HDX, GAGE2B, FOXR2, TREX2, CITED1, SUV39H1, FGF16, LAGE3, BEX1, ZNF275, OTUD6A, OPN1LW, ZDHHC15, BEX3, CXCR3, BGN, RRAGB, TSC22D3, XAGE3, WDR45, RP2, GAGE2C, RTL3, JADE3, IQSEC2, CCDC160, NLGN3, WDR44, LPAR4, PAGE2B, SLC7A3, TKTL1, CHST7, MAGEA1, ATP6AP2, RHOXF2B, TIMM8A, CXorf38, FOXO4, SPANXN1, IL1RAPL2, CFP, CTAG2, CTAG1B, SLC25A43, CLIC2, IDH3G, CD99L2, MAGT1, PLP2, CENPI, HNRNPH2, GAGE2E, ZNF81, AVPR2, SLC6A8, ARL13A, KLHL4, NRK, PRPS1, HEPH, KDM5C, CXorf66, XAGE1B, SPACA5, GPRASP2, MED12, RAB9B, USP9X, OCRL, SLC25A5, VMA21, RIBC1, MOSPD1, OPN1MW, ARR3, IL2RG, CT55, RPA4, NUP62CL, CT47A1, CT47A8, CT47A5, ZCCHC18, FRMD7, ZNF75D, GLUD2, GAGE2D, SYTL4, EFHC2, MAGEA6, NOX1, TCEAL2, USP11, SPIN3, SMARCA1, ZC3H12B, NALF2, UBL4A, TFE3, UPF3B, CSAG2, TMSB15B, KLHL13, PPP1R3F, PDZD11, SLC9A6, SPANXD, F9, HDAC6, SLC9A7, XAGE5, GAGE13, ESX1, OR13H1, ZXDA, RBM10, HAUS7, AFF2, VSIG1, XKRX, DUSP9, MED14, GPR174, ARHGEF9, KDM6A, TCP11X1, COL4A5, DDX3X, SPACA5B, SLC16A2, AKAP14, UBE2A, WNK3, RPL39, PJA1, HUWE1, CT47A11, CT45A3, COX7B, ARMCX4, SPIN4, NYX, KIAA1210, ATP1B4, TCEAL9, CHRDL1, ZCCHC13, GPRASP3, PABPC1L2B, PABIR2, TCP11X2, MAMLD1, AWAT2, GAGE12E, ZCCHC12, SSX2, IDS, TCEAL3, TBC1D25, BEX4, FAM156A, FAM199X, USP27X, AGTR2, TCEAL8, MAGED4, FUNDC1, DIAPH2, MID2, RNF128, NAP1L2, DGKK, RBMXL3, TMEM35A, FLNA, ATP11C, TAF9B, TCEAL4, XAGE1A, TAF1, CHIC1, TRMT2B, SRPK3, GCNA, CT47A2, CSAG3, ABCB7, MAGEA9B, GAGE12G, HSD17B10, RGN, CDX4, RAB40A, INTS6L, RAB39B, NHSL2, DGAT2L6, PABIR3, ZBTB33, DMRTC1, MECP2, SPANXB1, CLDN2, THOC2, SYP, EFNB1, PIN4, CXorf65, SPIN2A, PIM2, ERAS, MAGEA4, TENT5D, ZXDB, H2AB1, BMP15, RPGR, TCEAL1, APEX2, TCEAL6, GAGE12D, OTC, F8A2, EDA2R, VSIG4, HSFX1, ZMAT1, ITM2A, TMEM187, RHOXF2, RPL10, FTSJ1, SSX5, HTATSF1, GNL3L, SERPINA7, MMGT1, GPC4, PQBP1, HSFX2, TEX28, HS6ST2, PLP1, PORCN, H2BW2, CCNQ, NXF2, NDUFB11, FMR1NB, RBM41, CXorf49, SSX4, MAGEA8, CT47A10, CUL4B, ARHGEF6, MORC4, ATP7A, LUZP4, RENBP, SH3BGRL, RBMX2, ATG4A, AIFM1, MCTS1, CEP290, SPANXC, FAM156B, GJB1, DNASE1L1, ATP2B3, SLC25A14, SPANXN5, USP51, ENOX2, SNX12, DCAF12L2, STAG2, DCAF12L1, LAMP2, CDK16, CCDC120, TMSB15A, SATL1, NXF2B, ARMCX6, ZNF711, ATP6AP1, PASD1, DUSP21, MTMR8, HMGN5, FAAH2, PSMD10, CMC4, SLC25A53, FAM120C, ZNF182, SLC10A3, HMGB3, BEX5, FGF13, GPR82, BRWD3, RBMX, PABPC1L2A, TEX13A, TAF7L, MBNL3, OTUD5, CCDC22, G6PD, RAB33A, GABRQ, PAGE4, RTL8B, PAK3, SHROOM4, MTMR1, ZNF41, CT47A4, PAGE2, FATE1, MAGEC2, MAGEA2B, CNGA2, GPKOW, PRAF2, BCAP31, GDPD2, PLS3, CXorf51B, CYLC1, EMD, SOX3, SH2D1A, ELF4, C1GALT1C1, CSTF2, XIAP, CT45A5, NXF3, SPANXA1, CT47A12, CT45A1, UBE2NL, LDOC1, FMR1, ACTRT1, RAB40AL, OPN1MW2, PFKFB1, GPC3, NAA10, CHM, NXT2, MORF4L2, NDUFA1, CT47A9, PNMA6A, TENM1, HDAC8, GAGE10, RTL8A, GNG5B, YIPF6, TSR2, MAGED1, TRO, F8A3, RPS4X, TMEM185A, STARD8, CRIPTO3, SSX1, PDZD4, RIPPLY1, EOLA2, AMER1, TMEM255A, XPNPEP2, CT47A6, PNMA5, GPRASP1, HTR2C, CACNA1F, P2RY10, SMIM10, GAGE12H, SPANXN3, EDA, H2AP, PNMA3, FOXP3, CENPVL1, NAP1L3, UPRT, APLN, APOOL, KIF4A, FRMPD3, CPXCR1, GAGE1, EOLA1, ZNF674, AMMECR1, RNF113A, MAGEH1, SERTM2, TSPYL2, CT83, ADGRG4, PCDH11X, IL13RA1, COL4A6, GPR101, CT47A3, SSR4, TIMP1, MAOB, DNAAF6, GDI1, KRABD4, PWWP3B, F8A1, TIMM17B, PAGE5, DMRTC1B, CT45A6, IGBP1, DOCK11, GLOD5, SLC35A2, USP26, MAGEC1, BCORL1, KCNE5, SRPX, BRCC3, ARMCX2, SOWAHD, MAOA, GAB3, CASK, BRS3, H2AB2, GAGE2A, MAP7D3, PCDH19, GLA, PRICKLE3, ARMCX1, PNCK, TSPAN7, H2AB3, CYSLTR1, CT47B1, LAS1L, CETN2, OPHN1, GAGE12B, VBP1, RTL4, ETDB, LRCH2, RLIM, TCEAL5, IRAK1, MAGED4B

Column: 41467_2019_13460_MOESM3_ESM.xlsx-Fig_S1_AISMIA-7q21_2
Genes (624): LRCH4, TTYH3, RBM48, IGF2BP3, SMO, CHST12, COPG2, PIP, AMPH, DNAJB6, RBM28, NRCAM, WNT2, RFC2, BAZ1B, ABCB1, GPR22, CALU, CLCN1, TRAPPC14, MRPS17, PARP12, CDK14, AOC1, CROT, TMEM176B, SOSTDC1, HOXA11, SEMA3A, GRIFIN, PCOLCE, ARHGEF5, EGFR, PTPRN2, POM121, FASTKD4, HYAL4, POU6F2, NUP42, KMT2C, GBX1, ARMC10, UNCX, CYTH3, DENND11, ANLN, NDUFB2, MICALL2, CYP2W1, AQP1, IFT56, WDR91, COPS6, MLXIPL, AKR1B10, SRI, MAD1L1, TRPV5, HERPUD2, ZNF282, LFNG, ZNF777, GNG11, TAS2R5, GNB2, TFPI2, ZNF727, AUTS2, PSMA2, CDCA7L, IFT22, CHCHD3, SLC25A40, LRRC61, AIMP2, EEPD1, BPGM, CYP51A1, VOPP1, CASD1, IMPDH1, DENND2A, PON1, SRPK2, FAM20C, KBTBD2, ASIC3, TMEM176A, ZMIZ2, RCC1L, PSMC2, SNX8, PILRB, PHF14, TYW1, ELMO1, KDM7A, ELN, KLHL7, ESYT2, ANKMY2, DYNC2I1, CCM2, GRID2IP, SYPL1, SMURF1, NME8, SNX13, DLX6, ZNF3, KEL, EPHB6, CUX1, ZC3HC1, EVX1, EZH2, HIPK2, AZGP1, FGL2, SLC37A3, CTAGE15, NPC1L1, TSPAN33, FSCN1, UBE2H, VGF, SUN1, SEC61G, HOXA13, ZPBP, CYP3A7, GGCT, NAA38, KRIT1, SAP25, GRM3, FAM185A, HOXA2, SLC13A4, SEMA3E, STEAP1, SLC26A3, REPIN1, TRIM24, STRIP2, GAL3ST4, PMS2, PAPOLB, HNRNPA2B1, PPP1R9A, ACTR3B, LEP, NPVF, AOAH, DGKI, PRKAG2, FZD1, ZAN, PDIA4, PODXL, UPK3B, ST7, PCLO, SLC13A1, AHCYL2, BRAF, IL6, CAV2, MINDY4, ATP6V1F, RASA4, INSIG1, DOCK4, TCAF1, TBXAS1, RAPGEF5, GCK, SH2B2, TAS2R4, GIMAP5, SNX10, AKAP9, MPLKIP, OGDH, PAXIP1, SRRT, CCDC146, CPA4, TAS2R16, ZNF398, PHTF2, BCAP29, RABGEF1, HILPDA, HOXA3, GRM8, TBX20, TMEM168, PILRA, LIMK1, TRIM56, YAE1, POLR2J2, LAMB1, STX1A, PTN, MET, GNGT1, MAGI2, ASB4, GATAD1, TMEM243, CDK13, TFR2, LSM5, BBS9, ABCB8, ZNF12, SHH, TAS2R3, CD36, MAFK, WIPI2, GPER1, CFTR, PPP1R17, HOXA10, EIF3B, IRF5, RNF216, BRI3, BZW2, RAC1, CDK5, YWHAG, SBDS, HOXA7, AVL9, FIGNL1, MTERF1, MDFIC, TSPAN13, DRC11L, TBL2, ZSCAN21, MRPS24, HSPB1, MOSPD3, POLD2, PTPN12, FKBP9, ZNF117, COG5, MCM7, TAX1BP1, ASL, GSDME, GALNT17, ZNF212, COX19, UBE2D4, RPA3, IGFBP3, SMARCD3, TWIST1, IGFBP1, SLC4A2, GALNT11, ZNF394, COBL, DPY19L1, HIBADH, MEOX2, CACNA2D1, AP5Z1, IMMP2L, OSBPL3, ZNF736, DDX56, GSAP, GRB10, HOXA5, EPHB4, COA1, RINT1, DNAJB9, MGAM, ZC3HAV1, CLEC5A, INMT, MRM2, MIOS, FLNC, PRKRIP1, OPN1SW, NXPH1, PEG10, HBP1, TOMM7, IFRD1, VSTM2A, RARRES2, NEUROD6, MUC3A, ASNS, CCT6A, SLC25A13, AP1S1, CALCR, PPP1R3A, ZDHHC4, CYP3A4, TMEM140, GTF2IRD2, NUB1, SEMA3C, UBE3C, MKLN1, SLC12A9, TMEM120A, RAMP3, ABCF2, CPA2, ZNF138, ING3, LRRC4, TFEC, FBXO24, ARPC1A, ZKSCAN1, MRPL32, STYXL1, KDELR2, VKORC1L1, ETV1, RADIL, INTS15, GTF2I, CCL24, PUS7, ATP5MF, AKR1B1, DUS4L, SP4, STEAP4, PTPRZ1, TMUB1, COXFA4, CHN2, CPVL, STMP1, NAMPT, LUC7L2, PGAM2, LHFPL3, TPST1, TES, OCM2, ZP3, CLIP2, ANKIB1, STAG3, CAV1, HOXA4, CLDN15, NOM1, ZNF655, ZNF107, PDK4, FIS1, PVRIG, LAT2, DMTF1, SKAP2, ZYX, SERPINE1, DDC, NCAPG2, GHRHR, DNAAF5, AHR, MYO1G, ZCWPW1, SFRP4, CTTNBP2, CREB3L2, NIPSNAP2, PPIA, TMEM248, GET4, CASP2, RELN, HOXA9, ADAM22, SPMIP7, HOXA6, DBNL, ZNF277, BET1, CALD1, ARPC1B, GCC1, CRHR2, HOXA1, VPS50, GNA12, FBXL18, TRIL, CLDN3, NACAD, HDAC9, CYP3A43, KCND2, ABHD11, PAX4, FASTK, EPDR1, MDH2, POT1, GTF2IRD1, GLI3, PRSS1, DLD, PURB, SSBP1, SUMF2, AKR1D1, AP4M1, WASL, CDK6, KCP, SDHAF3, CHRM2, UPP1, NFE2L3, FSCN3, CLDN12, PDAP1, KCNH2, URGCP, NUDCD3, DYNC1I1, YKT6, MEPCE, CASTOR2, HUS1, PSPH, ANKRD7, FAM3C, AGK, TRRAP, POR, ORC5, SND1, KIAA1549, CNOT4, SGCE, SAMD9, DPP6, EIF2AK1, BLVRA, TAF6, XRCC2, RP9, CREB5, ZNHIT1, PRKAR1B, GPR85, VPS41, DLX5, ITGB8, IQCE, PDE1C, EN2, TRPV6, PRKAR2B, RHBDD2, ICA1, PDGFA, PLOD3, CNTNAP2, CCDC136, IKZF1, SUGCT, TPK1, EIF4H, EPHA1, TAS2R38, FAM131B, SPAM1, TNS3, PTCD1, PEX1, BAIAP2L1, GPNMB, NUP205, EPO, FZD9, TRIP6, STARD3NL, ZKSCAN5, CYCS, MRPS33, RBAK, CYREN, ARL4A, AGFG2, TRA2A, NPY, FKBP6, NOS3, TSPAN12, HIP1, POLR2J, LMBR1, LRRN3, ARF5, DBF4, KLRG2, EXOC4, OR2F1, AASS, GNAI1, NSUN5, CHPF2, ELFN1, ACHE, ADCYAP1R1, CHCHD2, FKBP14, OR2AE1, POLM, MKRN1, ZNF853, BUD31, WNT16, LAMB4, LRRC17, SP8, INHBA, PHKG1, SLC26A4, CAMK2B, CRCP, MNX1, ADAP1, DNAH11, AEBP1, MUC12, KLHDC10, MALSU1, PNPLA8, NDUFA5, NRF1, CPA1, USP42, CBLL1, CPED1, RALA, NPTX2, GUSB, TECPR1, STK31, C7orf25, DGKB, TAC1, GPR37, ABCB4, KMT2E, CLDN4, SCRN1, STK17A, POP7, LANCL2, CCL26, CFAP69, BCL7B, ADCY1, CUL1, CPSF4, HECW1, PMPCB, CYP3A5, ORAI2, MEST, CRPPA, NUDT1, GIGYF1, NT5C3A, HGF, TMEM106B, RSBN1L, DNAJC2, POMZP3, TNPO3, PON3, ATP6V0A4, PON2, ACTL6B, C1GALT1, GIMAP2, VIPR2, CBX3, LMTK2, INTS1, ZNF273, ZNF713, PIK3CG, CAPZA2, HTR5A, NOD1, ALKBH4, COL1A2, TSC22D4, RHEB, AGR2, MYL7, CALN1, METTL2B, CCZ1, MATCAP2, ACTB, VWC2, GIMAP4

Column: 41467_2019_13460_MOESM3_ESM.xlsx-Fig_S1_LUAD-8q24_21
Genes (58): MYC, HHLA1, SLC30A8, ZNF572, DEPTOR, TATDN1, HAS2, FAM91A1, ASAP1, SAMD12, POU5F1B, SNTB1, CSMD3, AARD, C8orf76, NTAQ1, SACK1A, ATAD2, MAL2, FBXO32, ADCY8, NSMCE2, LRATD2, GSDMC, KLHL38, TBC1D31, ANXA13, COL14A1, FER1L6, DSCC1, DERL1, ENPP2, TRIB1, MRPL13, ZHX2, TAF2, NDUFB9, TMEM65, SQLE, COLEC10, ZHX1, TRPS1, MTSS1, MED30, EIF3H, MTBP, EXT1, RNF139, KCNQ3, CYRIB, WASHC5, UTP23, TYW2, TNFRSF11B, DNAAF11, OC90, RAD21, EFR3A

Column: 41467_2019_13460_MOESM3_ESM.xlsx-Fig_S1_LUAD-5p15_33
Genes (27): SLC9A3, SLC12A7, SDHA, CCDC127, BRD9, TERT, SLC6A3, LRRC14B, CEP72, AHRR, NKD2, SLC6A19, TRIP13, SLC6A18, NDUFS6, IRX2, EXOC3, MRPL36, TPPP, IRX4, LPCAT1, PDCD6, CLPTM1L, PLEKHG4B, ZDHHC11, IRX1, ZDHHC11B

Column: 41467_2019_13460_MOESM3_ESM.xlsx-Fig_S1_LUAD-20q13_2
Genes (8): ZNF217, MC3R, CBLN4, PFDN4, CYP24A1, DOK5, TSHZ2, BCAS1

Column: 41467_2019_13460_MOESM3_ESM.xlsx-Fig_S1_LUAD-19q12
Genes (31): CEBPG, FAAP24, CEBPA, ANKRD27, URI1, PDCD5, WDR88, POP4, GPATCH1, C19orf12, CHST8, DPY19L3, CCNE1, KCTD15, SLC7A10, ZNF726, SLC7A9, PEPD, LRP3, TDRD12, CEP89, ZNF254, PLEKHF1, VSTM2B, NUDT19, RGS9BP, ZNF507, RHPN2, TSHZ3, ZNF536, UQCRFS1

Column: 41467_2019_13460_MOESM3_ESM.xlsx-Fig_S1_LUAD-1q21_3
Genes (285): PSMB4, SLC39A1, APH1A, FLG2, MLLT11, MTX1, LCE3C, SF3B4, RUMY3, BNIPL, CGN, SEMA4A, H2BC21, INSRR, SEMA6C, PLEKHO1, S100A7, PDE4DIP, SHE, TCHHL1, TUFT1, TDRKH, CRTC2, S100A12, CERS2, PBXIP1, GPATCH4, IVL, NUDT17, H4C14, GATAD2B, CRNN, LCE1F, S100A16, RFX5, S100A9, SPRR2A, TMOD4, RUSC1, ITGA10, S100A2, THBS3, NBPF20, HCN3, ANKRD34A, NBPF9, CA14, RIIAD1, FDPS, PMF1, SLC50A1, CIART, CREB3L4, S100A5, ANKRD35, ARHGEF2, ADAM15, MEF2D, LCE2B, S100A6, LYSMD1, SPRR2D, HDGF, SPRR1B, LTAP1, ISG20L2, NOTCH2, LCE3E, JTB, GOLPH3L, SPRR2F, PKLR, GJA8, PAQR6, TMEM79, GABPB2, PGLYRP3, H4C15, H3C15, UBQLN4, MRPL24, VHLL, H3C14, NES, LCE2C, PRUNE1, LELP1, ZNF687, LCE5A, LMNA, LCE3A, H3C13, S100A8, METTL25B, AQP10, ANP32E, MUC1, GLMP, LCE3D, ADAR, ENSA, H2AC21, TDRD10, TTC24, HJV, LCE6A, BOLA1, HORMAD1, ASH1L, LCE1E, KHDC4, SV2A, MSTO1, IL6R, SHC1, SRGAP2B, SCAMP3, NTRK1, S100A11, LRRC71, SELENBP1, SYT11, S100A3, POLR3C, SPRR2E, CHD1L, S100A13, RBM8A, PDZK1, DENND4B, S100A7A, DAP3, GJA5, HRNR, SPRR2G, RAB25, SCNM1, ATP8B2, LCE1D, KPRP, PPIAL4A, NBPF8, GON4L, CFAP141, HAX1, ECM1, H2AC18, TARS2, SLC25A44, CTSS, INTS3, RHBG, SETDB1, H2BC18, VPS72, NBPF15, LCE2D, ENTREP3, H2AC20, ETV3, IQGAP3, DPM3, RUMY2, NBPF14, BCAN, MINDY1, LCE4A, PGLYRP4, SPRR2B, ETV3L, SEC22B, THEM5, PRKAB2, NAXE, CRCT1, LIX1L, CDC42SE1, EFNA4, H2AC19, FLAD1, FLG, TPM3, SPRR3, LENEP, CLK2, PPIAL4C, KRTCAP2, RAB13, PI4KB, GPHRA, LINGO4, PIP5K1A, PRR9, NBPF12, SLC27A3, SMCP, ILF2, ANXA9, S100A10, FCGR1A, C2CD4D, SMG5, PEX11B, LCE1A, RIT1, NPR1, NUP210L, ARHGEF11, CELF3, RNF115, RPS27, RUMY4, RPRD2, FMO5, PPIAL4D, ZBTB7B, GBA1, SPRR4, SSR2, SH2D2A, LCE1B, POLR3GL, S100A4, UBAP2L, PYGO2, LAMTOR2, TCHH, DCST1, MEX3A, CCT3, PRPF3, MCL1, SNX27, OTUD7B, MTMR11, LCE1C, DCST2, ACP6, PIAS3, RORC, NBPF11, CHTOP, THEM4, MRPL9, ARNT, TIPE2, TRIM46, PSMD4, CHRNB2, S100A14, C1orf54, LCE2A, MRPS21, PPIAL4G, VPS45, YY1AP1, KPLCE, BGLAP, CD160, CTSK, BCL9, SPRR1A, UBE2Q1, PMVK, GPHRB, C1orf56, HYDIN, EFNA3, HAPLN2, NBPF10, TXNIP, POGZ, CRABP2, TSACC, EFNA1, ADAMTSL4, KCNN3, RPTN, LCE3B, PRCC, PEAR1, OAZ3, SNAPIN, S100A1, RXFP4

Column: 41467_2019_13460_MOESM3_ESM.xlsx-Fig_S1_LUAD-16p13_2
Genes (220): TEKT5, NUBP1, SMIM22, OR2C1, PDIA2, ZNF200, CORO7, IL32, ELOB, HBZ, BICDL2, PGAP6, HBM, AMDHD2, GRIN2A, TIGD7, TMEM186, METTL22, CCDC78, CACNA1H, EEF2KMT, ZNF263, TNFRSF17, RBFOX1, MCRIP2, MSLN, RAB40C, CCDC154, PGP, METTL26, NHLRC4, PTX4, NOXO1, DNASE1L2, TVP23A, NME3, C16orf89, ZNF213, HBA1, PPL, MPG, TNP2, OR1F1, NME4, ECI1, TPSD1, UBE2I, TFAP4, ABCA3, RNPS1, UNKL, MEIOB, ATP6V0C, BRICD5, MGRN1, DNASE1, WFIKKN1, NUBP2, MRPS34, SRRM2, BAIAP3, HMOX2, TPSG1, TBC1D24, FLYWCH1, HBQ1, DNAAF8, POLR3K, SNRNP25, MLST8, HS3ST6, FBXL16, ABAT, CCNF, UBN1, GLYR1, SOCS1, NDUFB10, PAQR4, C16orf96, EMP2, CREBBP, GREP1, TRAF7, PAM16, GNG13, SHISA9, CLEC16A, CHTF18, HAPSTR1, DNAJA3, RNF151, ZNF500, ZNF597, CLDN6, RHBDF1, MMP25, SLX4, METRN, TMEM114, ALG1, SRL, TRAP1, ZC3H7A, ZNF174, TEDC2, RPUSD1, UQCC4, NMRAL1, GLIS2, CDIP1, SYNGR3, NAA60, RSL1D1, TPSB2, FLYWCH2, PRM2, TXNDC11, ANKS3, ANTKMT, LITAF, CLDN9, SPSB3, PRSS22, HAGHL, PDPK1, PKMYT1, NLRC3, RGS11, RHBDL1, GFER, TMEM204, IFT38, CEMP1, CPPED1, NUDT16L1, LUC7L, RHOT2, TELO2, MRPL28, PRSS21, PMM2, RPL3L, RAB26, ZNF205, NPRL3, VASN, THOC6, KCTD5, TSC2, HBA2, AXIN1, SOX8, C16orf90, JMJD8, HAGH, LMF1, ZNF75A, RMI2, IGFALS, NTN3, RPS2, NHERF2, PKD1, SNN, DECR2, CARHSP1, FAHD1, KREMEN2, TPSAB1, ZSCAN10, ARHGDIG, USP7, MSRB1, PRSS27, CLCN7, MEFV, WDR24, CAPN15, MAPK8IP3, RAB11FIP3, MRTFB, CRAMP1, TNFRSF12A, ATF7IP2, UBALD1, PRM3, CIAO3, ZNF598, PRSS33, ZSCAN32, PRSS41, NTHL1, ROGDI, ZG16B, C1QTNF8, EME2, TSR3, ERCC4, SSTR5, HCFC1R1, SEC14L5, PRR35, GNPTG, STUB1, NPW, WDR90, CASKIN1, PIGQ, IFT140, FAM234A, SNX29, PRM1, E4F1, ADCY9, NAGPA, TBL3, DEXI, GSPT1, CIITA

Column: 41467_2019_13460_MOESM3_ESM.xlsx-Fig_S1_LUAD-12p12_1
Genes (53): SOX5, MRPS35, LMNTD1, SPX, KCNJ8, ST8SIA1, PPFIBP1, MANSC4, PIK3C2G, PTHLH, CAPZA3, IAPP, OVCH1, ABCC9, REP15, SLCO1B3, KLHL42, ITPR2, DNAI7, SLCO1C1, INTS13, TM7SF3, MED21, GYS2, PYROXD1, SSPN, SLCO1A2, GOLT1B, C12orf71, AEBP2, IRAG2, SLCO1B1, ERGIC2, RECQL, FAR2, C2CD5, FGFR1OP2, PLEKHA5, PDE3A, CCDC91, CMAS, SMCO2, ETFRF1, ETNK1, LDHB, BMAL2, TMTC1, PLCZ1, BCAT1, KRAS, STK38L, BHLHE41, RASSF8

Column: 41467_2019_13460_MOESM3_ESM.xlsx-Fig_S1_LUAD-5q34
Genes (178): RPL26L1, FABP6, RAB24, RNF145, SOX30, NHP2, SGCD, FBLL1, SAP30L, COL23A1, HNRNPH1, THOC3, SIMC1, OR2V2, CLK4, PWWP2A, PANK3, CCNJL, CDHR2, STK10, N4BP3, NOP16, EIF4E1B, FBXW11, C5orf47, CCNG1, SLIT3, UNC5A, KCNMB1, CANX, UIMC1, MRNIP, PRELID1, CLTB, DUSP1, FNDC9, GABRB2, UBTD2, GALNT10, KCNIP1, OR2V1, DDX41, CBY3, ZFP62, C5orf58, NSD1, ZBED8, NEURL1B, CREBRF, GABRP, NUDCD2, PRR7, KIAA1191, C1QTNF2, TRIM7, B4GALT7, BTNL8, RUFY1, HAND1, CYFIP2, MAPK9, DOCK2, SFXN1, NPM1, CPEB4, BTNL3, ZNF346, NMUR2, BTNL9, GABRA6, RNF44, DBN1, RARS1, FAM114A2, LMAN2, GRK6, ADAMTS2, FGFR4, ATP6V0E1, STC2, OR2Y1, HMMR, MRPL22, LARP1, ADAM19, KIF4B, FAM153A, PTTG1, NSG2, GABRG2, DOK3, TMED9, FLT4, RMND5B, TRIM41, HK3, BNIP1, MXD3, SNCB, ZFP2, RNF130, PROP1, RANBP17, SH3PXD2B, GRM6, TRIM52, GRIA1, GEMIN5, ADRA1B, FAXDC2, TTC1, ZNF354A, UBLCP1, TIMD4, ERGIC1, RASGEF1C, ARL10, GARIN3, MAML1, HIGD2A, HNRNPAB, ZNF454, LTC4S, PDLIM7, ZNF354C, ATP10B, MGAT4B, C5orf52, LSM11, MFAP3, CNOT8, FAF2, THG1L, DRD1, GFPT2, SPDL1, EFCAB9, NIPAL4, EBF1, F12, TLX3, GPRIN1, HAVCR2, ITK, CNOT6, MSX2, ZNF879, FGF18, MGAT1, OR4F3, WWC1, BOD1, TENM2, SLU7, MAT2B, TSPAN17, PFN3, FAM193B, SLC34A1, GLRA1, HAVCR1, LCP2, IL12B, INSYN2B, GABRA1, HRH2, CPLX2, ZNF354B, RGS14, MED7, TBC1D9B, SCGB3A1, FOXI1, CLINT1, SQSTM1, RACK1, SMIM23, PHYKPL

Column: 41467_2019_13460_MOESM3_ESM.xlsx-Fig_S1_LUAD-Xq25
Genes (14): CT47A9, CT47A11, CT47A7, CT47A5, CT47A12, CT47A10, CT47A3, GLUD2, CT47A6, CT47A2, CT47A1, CT47B1, CT47A8, CT47A4

Column: 41467_2019_13460_MOESM3_ESM.xlsx-Fig_S1_LUAD-3q26_2
Genes (193): ECT2, SKIL, FGF12, B3GNT5, EIF5A2, SAMD7, B3GALNT1, ZMAT3, ATP13A5, MCF2L2, LAMP3, TRA2B, IFT80, MAGEF1, OPA1, TP63, PARL, RPL22L1, FAM43A, BDH1, PLAAT1, LSG1, IQCJ, CAMK2N2, RTP4, MUC20, PLD1, ARL14, ZBBX, MFSD1, LPP, P3H2, RFC4, ZNF639, CLCN2, CEP19, IL12A, MASP1, DNAJB11, TNIK, SI, TMEM212, TMEM44, SMC4, ST6GAL1, NDUFB5, CPN2, XXYLT1, ATP11B, UBXN7, SLITRK3, AHSG, OTOL1, TRIM59, PPM1L, CCDC39, SOX2, MB21D2, ACAP2, SST, YEATS2, FBXO45, PAK2, CLDN16, SLC7A14, IL1RAP, HTR3E, EPHB3, GP5, GMNC, SPTSSB, RTP2, MELTF, KPNA4, VPS8, ACTRT3, TBCCD1, HES1, OSTN, SERPINI2, ZDHHC19, MECOM, WDR53, DYNLT2B, KCNMB2, MYNN, MCCC1, C3orf80, LRRC31, SLC2A2, PIGX, GHSR, RPL35A, KLHL6, NCEH1, GPR160, WDR49, KNG1, RNF168, CLDN11, NMD3, RTP1, RUBCN, CCDC50, CHRD, EIF4A2, SENP2, SENP5, PPP1R2, TBL1XR1, KCNMB3, TMEM41A, APOD, MFN1, TM4SF19, PSMD2, NCBP2, KLHL24, SEC62, RPL39L, FXR1, THPO, CLDN1, LRRC15, PIGZ, PASD1, BCL6, UTS2B, ATP13A3, GNB4, ATP13A4, CRYGS, IGF2BP2, PHC3, ECE2, DNAJC19, GOLIM4, SERPINI1, VWA5B2, DCUN1D1, NRROS, DLG1, NAALADL2, ABCF3, DVL3, TFRC, TMEM207, NLGN1, C3orf70, HTR3C, LRRC34, PDCD10, SCHIP1, POLR2H, PEX5L, SPATA16, FETUB, TNFSF10, PCYT1A, TTC14, USP13, LRCH3, EIF2B5, SMCO1, SLC51A, ADIPOQ, ACTL6A, DGKG, AP2M1, HTR3D, HRG, DRC9, MAP3K13, BCHE, MAP6D1, ABCC5, LRRIQ4, ALG3, PIK3CA, LMLN, ETV5, TPRG1, EIF4G1, LIPH, FNDC3B, EHHADH, PRKCI, FYTTD1, FAM131A, MRPL47, PYDC2, MUC4, TNK2
